Paper: PMC9513238
Source: Rummagene, which extracts columns of genes from supplementary tables. Genes are given as human symbols even where the study used another organism, and not in the table's order.

Column: DataSheet_1.xlsx-Sheet1-Gene
Caption: and USP39 were selected based on their respective average gene stability measure ~M ( **Supplementary Data 1**)  Click here for additional data file
Genes (30): ZNF143 COG7 AGK TRIM39 AMMECR1L NOL7 FCF1 ZKSCAN5 HDAC3 CNOT10 ZNF346 MRPS5 EIF2B4 SF3A3 DHX16 PRPF38A ERCC3 TMUB2 CC2D1B DDX50 ZC3H14 GPATCH3 NUBP1 USP39 TLK2 CNOT4 MTMR14 SAP130 DNAJC14 EDC3

Column: DataSheet_2.xlsx-Pathway_CTC_1-Unnamed_1; DataSheet_2.xlsx-Pathway_CTC_serial-Unnamed_1
Caption: Click here for additional data file
Genes (779): IL1RAP IL7R HDAC2 CCR7 NSD1 RASGRP2 WNT2 TNFRSF10A DAXX IFNA2 TLX1 POLD4 CACNA1D TP73 SMAD2 BMPR1B ERCC3 NUPR1 EPO CNTFR BID TGFB3 HES5 LIG4 EP300 RAD21 EFNA3 BMP4 FGFR4 ACVR2A MAPK8IP1 KMT2D FUBP1 GLI3 PBX1 UTY IL20RA CASP7 CACNA1G RASAL1 ITGA3 RRAS2 AGK PTPN5 FGF22 AKT2 NFKBIZ SFRP2 ARID2 CACNA1H SLC4A1AP EFNA2 MCM2 ZIC2 TGFB2 ASXL1 PRLR DNAJC14 PLA2G3 PIK3R4 STAG2 IL1R2 BNIP3 WNT5B CDK4 GATA2 MAPK10 NTRK2 MCM7 LEP SKP2 HMGA2 FGF1 FGF7 NKD1 NSD2 CALML6 MAPK8IP2 CBL MAP2K1 LEF1 HDAC6 EFNA1 FGF3 PPP3CA CACNA1E COL4A3 CEBPE HDAC3 HSPB1 CCNB1 PIK3CB CCND3 HRAS AXIN2 PTCH1 CYLD DKK2 POLB TGFB1 ITGB6 RIN1 PLA1A CDK6 IDH1 KDM5C COMP USP39 CHEK1 CBLC PPARGC1A DTX4 CD14 RUNX1 U2AF1 SMAD3 SPP1 SPRY1 LEFTY1 NTF3 TNR RAC3 FGFR1 INHBA TRAF7 BAD IL1B CREB5 ZNF384 EGF DDIT3 CSF1R PRKCA PRKACG GADD45G RHOA IL23R NPM2 HDAC10 NFE2L2 CXXC4 PBX3 ID2 FANCG HOXA9 MSH2 RAD52 SFN FANCA WNT2B NCOR1 CC2D1B INHBB WEE1 NOTCH1 PLAT KIT AXIN1 ALKBH3 MDM2 TMPRSS2 PKMYT1 VHL PDGFB TLK2 COL4A5 COL5A2 PPARG CNOT4 LAMA5 SPRY2 RELN DLL1 BRCA1 MAP3K12 GNG12 CDKN1C TET2 BIRC3 MAPK9 GDF6 COL11A1 FGF13 BMP2 NPM1 CD40 RAC1 HDAC1 PTEN TCF7L1 ETS2 IFNA7 SUV39H2 JAK2 PPP3R1 PRKDC ERCC2 CUL1 PLCB1 DUSP6 SHC1 IL12B KLF4 ALKBH2 CDKN2C XPA FZD3 FGF14 MTMR14 FGF4 ARNT2 CDK2 UBB UBE2T COL4A4 GHR LEPR ARID1B MAP3K1 CCNE1 SMARCA4 TNFRSF10C LIF SETD2 MPO SOST MMP9 NOTCH2 GRIN1 FLNA TIAM1 CLCF1 PRKACA DNMT1 POLR2H FZD7 LFNG MAD2L2 FGF12 IL23A JAG2 PAX8 AKT3 DUSP2 GNGT1 FGF8 SOS1 SRSF2 NGFR CASZ1 PIK3R3 IL24 CTNNB1 COL24A1 TSHR WNT3 ITGA2 LIN28B RBM45 IL6R PHF6 JUN CACNA2D1 IRS1 PTCRA COL11A2 DTX3 GSK3B EIF4EBP1 IL1R1 POLR2D PLA2G10 DUSP5 TRIM39 FGFR3 MFNG IL5RA FGF10 CCND1 H2AX FGF5 H3-5 CALML3 GAS1 PIK3CA MED12 FGF21 CDC25C HHEX MMP7 IBSP ZKSCAN5 PLAU BCL2A1 NF2 MLLT3 FGF23 PPP2CB BRCA2 CASP3 CACNA1C H3-3A PDGFRB FGF9 MAP2K4 CACNA2D3 RUNX1T1 BDNF BARD1 TNFRSF10D IL6 WIF1 PRL PRKAA2 SPOP HGF CDH1 IL11RA DKK4 PLA2G4A PPP3CB RAF1 TGFBR2 FOXL2 PRDM1 FST FGF18 PLA2G2A STAT4 VEGFA DDB2 CDC6 HSPA6 NFKBIA FOSL1 IL13 LMO1 CIC KRAS DDIT4 ATR IL12RB2 EPOR FGF11 TTC31 H3C10 TP53 CREB3L3 APH1B PRKACB LAMC3 HSP90B1 FAAP24 COL1A2 PTPRR RAD51 NGF CACNG4 FGF20 PIAS1 H3C8 CACNB3 SSX1 SFRP4 FANCC IKBKB MCM4 BMP5 CCNB3 COL4A6 PLA2G4C AR CRLF2 MLF1 CDC25B FZD2 ERBB2 PLCB4 NASP MUTYH CDKN1A IRAK3 LEFTY2 BCOR GNG7 E2F5 XRCC4 HOXA10 PRMT8 CCNA2 WT1 PML SYK SMO COL2A1 MCM5 EZH2 TNFSF10 AMH PLD1 MAPK12 CDKN2D WNT5A PLA2G5 EDC3 COL1A1 MMP3 CDC25A ZNF346 CD19 SHC4 SHC2 MLH1 GNAS RET MAP3K13 FUT8 PROM1 IDH2 FBXW7 GADD45A HOXA11 CDKN1B PTPN11 FLT1 FAS COL3A1 HES1 COG7 IL22RA2 IL2RA CAMK2B PRKCG HDAC11 PAX5 ITGB4 WNT16 DUSP4 RASA4 SMAD9 TLR4 KMT2C STMN1 SMARCB1 BRAF FGFR2 IFNG NF1 MGMT RELA GNG4 CXCL8 IL1A CASP9 PPP3R2 CCNO ITGB3 DNMT3A IL10 CHEK2 TNFAIP3 LAT SOCS2 NRAS PPP2R2C CREBBP IL15 ACVR1C STAT3 PIK3R5 RNF43 MAP3K20 LAMB3 CALML5 EPHA2 WNT4 CNOT10 IL3RA MECOM POLR2J BMP7 FGF16 CACNA2D4 TMUB2 DHX16 PIK3R2 MAP3K14 RAC2 TTK ACAD9 LAMB4 ID1 ETV7 TNFRSF10B GRIA3 PIK3CG IL3 JAK3 NUBP1 TSLP IL20RB WNT7B MAP2K6 BAMBI AMER1 CHAD THBS1 POLE2 MAP2K2 IGF1R RPS6KA6 MET OSM FASLG MTOR PRKAR2B WNT11 PBRM1 KIF1B NSD3 MAP3K5 WNT6 NFKB1 CHUK PIM1 STK11 HSPA1A BIRC7 PDGFRA CDKN2A JAG1 COL6A6 BCL2 FZD8 FEN1 MAPK1 EGFR CDKN2B GPATCH3 BMP8A PDGFA BAP1 ZC3H14 DDX50 PAK5 SOCS3 LIFR ZBTB16 CCND2 TNN ARMH3 CAPN2 COL27A1 MAPK8 SOX17 NOTCH3 CEBPA MAPK3 RASGRP1 ABL1 IGFBP3 GRB2 MAML2 THBS4 PLCG2 RFC4 KITLG FANCB HHIP NUMBL SGK2 TFDP1 THEM4 GRIN2B MYC CSF3 PRKAR1B SIX1 NOS3 MAPT HPGD TLR2 NTHL1 IL11 PRKAR2A RASGRF1 NBN PAX3 GRIN2A MYCN DLL4 VEGFD MYD88 MAP3K8 IRAK2 FN1 PAK3 RFC3 HDAC4 CASP8 IL22RA1 TNC ETV1 SPRY4 CDC14A CACNB2 IL19 SKP1 MSH6 ETV4 ATRX LAMC2 MPL E2F1 TPO DTX1 IL12A FZD10 WNT7A MNAT1 HNF1A ACVR1B SFRP1 ALK ITGB8 CACNG1 STAT1 FLNC NR4A3 HELLS IL2RB SMAD4 CACNG6 ERCC6 TCF3 SF3B1 SOS2 PDGFC HDAC5 PGF PLA2G4F CCNA1 SOCS1 PTTG2 PIK3R1 FANCF AKT1 SAP130 GADD45B PLA2G4E NOG RPS27A SHC3 PCNA MDC1 PPP2R2B ENDOG HSPA2 SF3A3 CASP12 BCL2L1 EYA1 SMC3 IGF1 AFDN AMMECR1L H3C2 DLL3 KDM6A PDGFD GATA3 EIF2B4 GNA11 PHOX2B CACNB4 CDC7 SP1 FCF1 DKK1 LTBP1 FLT3 ANGPT1 PRPF38A GLI1 GTF2H3 PLCE1 PITX2 TCL1B MRM2 DUSP8 APC NR4A1 GPC4 RB1 EFNA5 ITGB7 BAX WNT10A ATM NODAL ITGA7 CCNE2 ITGA9 RAD50 FOXO4 NFATC1 SOX9 SETBP1 CSF2 WNT10B FGF2 FANCE LAMA3 CSF3R CREB3L4 FANCL PRKCB CASP10 FGF19 RBX1 TBL1XR1 GZMB VPS33B VEGFC ARID1A SIRT4 RPA3 IKBKG FGF6 GATA1 HMGA1 PPP3CC PCK1 BRIP1 TSPAN7 RPS6KA5 COL5A1 ITGA8 PIK3CD JAK1 TSC1 ITGA6 LAMA1 PPP2R1A BMP6 IL13RA2 MRPS5 MYB NOL7 ID4 CDC14B DUSP10 SIN3A FGF17 LRP2 RASGRF2 PRKX GNAQ BAIAP3 ZNF143 SMC1A IL7 TNF RXRG FOS CREB3L1 B2M CARD11 POLD1 MEN1 CHD5 TH IFNA17 KAT2B FZD9 NTRK1 SMC1B CACNA2D2 ZBTB32

Column: DataSheet_2.xlsx-Progression_CTC_1-Unnamed_1; DataSheet_2.xlsx-Progression_DTC_1-Unnamed_1; DataSheet_2.xlsx-Progression_CTC_serial-Unnamed_1
Caption: Click here for additional data file
Genes (777): IL1RN THBS4 PDCL3 FUT3 RHOA TMEM100 RBL2 CAMP CHAD MEOX2 EIF2AK3 CAMK2A ZEB1 MRC1 QKI HOXB13 CEACAM6 SLIT2 ACHE P3H2 MT3 PFKFB1 PEBP4 FLI1 SYK NR3C1 KRIT1 GPX1 DLL4 DENR CUL1 BMP7 B3GNT3 NOTCH1 SOX2 POSTN ITM2A IL11 CX3CL1 ITGA3 MYO1D SAP130 BAD IL6 HPSE CHD4 NOL7 NPR1 MGP LRG1 SRF LAMA5 SERPING1 HSP90B1 S1PR1 CTSL AGRN PTPRM SP1 AKAP12 VCAM1 CD44 SAMSN1 RPS6KB1 GDF15 MMP14 SNAI2 RAB25 PROK2 ELK3 PLA2G2A ECM1 STAT3 EP300 CRISPLD2 CD82 NUCLEOLIN GDF5 DNAJC14 DDC CRIP2 VAV2 ANGPTL2 WWTR1 CASP8 GAP43 TBX4 JAM2 CDK14 LAMC1 LAMB3 LDHA FRAS1 MED1 CGN BAG2 BMPR2 ELOB RELN FREM2 ROCK2 DPYSL3 ISLR APOH CDH11 PTGDS AGR2 WIPF1 PRF1 LOXL2 ITGB1 PRKCG SPP1 OGN ASPN RB1 ZNF143 CLDN1 AMMECR1L JAM3 SLPI FAP RPS27A PIK3CG KRAS ADAM15 ADAMTS8 SV2B CD46 EIF4EBP1 PDPN CDKN1A PROM1 SULF1 SOD1 PLXNC1 SEMA3E TIMP1 MTOR MMP3 COL6A3 CHRDL1 EPAS1 EPHA2 SERPINE1 F11R ADAP1 PTPRC GREM1 PRSS8 VEZF1 CHP1 PIK3R2 DLG1 HDAC5 MET CCL8 SPINK5 CHD5 FXYD6 SPOCK3 CD2AP TNFRSF1A EGFR ZCCHC24 NAA15 SNAI3 FCF1 CCL7 STAB1 CIB1 ERCC3 SH2D3A HIPK2 PLA2G3 ERBB2 CLU HUNK PITX2 ZFYVE16 IL1B HLA-DPB1 PKM FOXO4 COL7A1 MMP12 ZC3H14 VWA2 ALB MMRN2 VCAN F3 NOS3 CSPG4 IBSP DDR2 CEACAM1 NFATC2 KIF1B PCOLCE RNH1 NOS2 RGCC ARHGAP32 TMPRSS2 EPHB1 JUN VIM CDH1 PPP2R1A PLXDC1 MGAT5 C3AR1 ENO1 HIF1A CHP2 CCL5 ETV4 KISS1 CTSH CYB561 PTTG1 IGFBP7 SMC3 RAMP2 GSN DENND5A CEP295 ILK CCR2 AEBP1 NRCAM CREBBP PYCARD CCR3 LGALS1 C1S ALOX5 NDNF SPINT1 GLYR1 USP39 RAMP1 HK2 TJP2 SCG2 VEGFA PDCD10 CKMT1A FERMT2 RRAS PLA2G2D CLDN7 PALM2AKAP2 TPSB2 BTG1 FGF2 ADGRB1 APOE NFKB1 TCF20 WNT5A HMOX1 HSD17B12 HOXB3 CLDN3 ADRA2B COL18A1 CXADR AREG IGF1 NTRK1 ANG TNC SACS LAMA1 AGK EMILIN3 BCAS1 IL10RA HOXA5 PRKCB MCAM PTGS2 PPP2CB FST RBM47 NF2 CTSK ITGB2 KRT19 LEFTY1 ERMP1 JCAD MRPS5 PMP22 IL15 SMAD5 CXCL10 LLGL2 LAMA3 CYP1B1 GRHL2 TIMP4 OVOL2 COL6A1 ERBB3 CHRNA7 TBX1 SDC4 HDHD3 SPDEF LTBP4 SORD EPN3 LAMC2 OLFML2B CST7 MYO5C IGFBP4 TWIST1 NR4A1 PLCG2 CXCR2 KDR MAP2K2 EGLN2 COL5A1 MAP3K7 CD36 TNS1 ACTG2 SPHK2 LOX KCNJ8 TIE1 AKT2 SHB MYLK ITGB1BP1 SMOC1 PLCG1 HOXA7 EVPL GZMK APC ADAMTS1 NME4 LIFR PIK3R6 CSF2RB CEP170 RORB SERINC5 GPATCH3 AQP1 SMAD9 MTA1 FSTL1 ARHGDIB THBS2 DICER1 GATA4 TF ITGB4 SERPINH1 NODAL ROCK1 CTNND1 HAPLN1 RPS6KB2 SMURF1 CALD1 ZNF346 CDKN2A ELOC SMAD1 IL1A TCF4 ABI3BP IL18 RTN4 TNFSF12 EMP3 FGFR1 PPP3R1 FGF18 CTNNB1 PDGFA FBN2 HSPG2 PNPLA6 TFPI2 PLAUR NFAT5 COL5A2 CXCL17 AGGF1 COL3A1 SMAD3 FGFR3 ID1 SOX17 COL4A2 ACVR1C MYH11 CAMK2B HAS1 IRF6 LAD1 AKT3 TBXA2R PIK3R5 S100A14 ITGB3 ADGRB3 THBS1 SERPINA1 STAT1 ICAM1 TMPRSS4 NDP ARAP2 PKN1 ADGRG1 FMOD RUNX1 ALDOA EPS8L1 BMPR1A RORA NAP1L3 TXNIP CADM1 ACVRL1 CXCR3 SPARCL1 PIK3CA CLEC3B ENO3 COMP RAC2 TMUB2 TSHR EGLN3 CAMK2D ITGA7 MMP10 CCL11 HSPB1 GJA5 RBX1 NME1 COL6A2 TP53 MS4A4A MMP24 ID2 EIF4E2 PRR15L PTPN14 CCBE1 MAP2K1 CNOT10 MAP2K4 IFNG CDC50B PLA2G10 TNF STAB2 CCDC80 TGFBR2 BMP4 ESRP1 MMP2 SOX9 MED23 CAVIN1 BGN TGFB1 PLS1 ADD1 TMPRSS6 SRC SH2B3 LY96 CHI3L1 SLC37A1 ENPP2 EREG LHFPL6 CLIC4 TEK FBP1 SMURF2 CD163 NRXN1 PDGFRB CRIPTO TIMP2 P3H1 IL33R SF3A3 PRPF38A PTPRB ITGB8 GTF2I ITGA6 BRMS1 SCNN1A ADGRA2 ISL1 DLC1 PLAU MMP9 FGFR4 KRT1 CXCL11 EIF2B4 TCF3 DPT ANGPT2 TH DST TLR4 GIMAP6 INHBE ID4 MTDH CNN1 SSTR2 ADAMTS12 SMAD4 TSPAN1 NID2 FBN1 ANPEP RUNX1T1 COL1A2 CEACAM5 INHBA PLXND1 SNRPF FGL2 MPDZ PTX3 TNN ANGPT1 CCL21 ITGA9 S100A7 NF1 FHL1 MFAP4 CXCL12 EPHA1 TRIM39 CMA1 PGK1 ZFYVE9 ITGA5 NRP1 TJP3 ADAM9 PECAM1 UBA52 FGFR2 TLK2 COL1A1 SRPK2 SLC44A4 CBLC PXDN AAMP ECSCR ECM2 LAMA4 TPSD1 MS4A6A HK3 CHRNA3 NDRG1 TOM1L1 ITGA2 PLEKHO1 CYBB DSC2 ITGA8 AP1M2 GALNT7 VEGFB APOD JAG1 TWIST2 CAV1 ITGAM HKDC1 PTK2 DCC DAG1 ZFPM2 FREM1 MTBP TYMP VIT NRP2 PRKCZ SELE GDF6 AKT1 KDM1A EPCAM ZKSCAN5 CTSG PTK2B PDGFC PTK6 SIRT1 CFP BICC1 ST14 VAMP8 MAPK3 MMP17 PPP1R16B PIK3R1 ADAM8 IL13RA2 FOXC2 PFKFB4 ROBO4 VAV3 VSIG4 MAPKAPK3 ADAM17 TMC6 NR4A3 FN1 BMP5 LUM CDH13 DHX16 BMPR1B TNMD CD24 TGFB2 TAL1 UTS2 GPI KRT7 COL4A1 ADAM28 AGT WARS1 TGFBI FLT1 MYC NCAM1 HIPK1 KRT14 ITGB7 EDN1 EGFL7 POPDC3 KLK3 PPFIBP2 SYNE1 PRELP SRGN DCX FBLN1 ITGA11 ACVR1 RAF1 ENO2 TACSTD2 PRSS22 SFRP2 GIMAP4 EGF CLDN4 ATP5IF1 ZEB2 PKNOX1 AMH TNFSF10 CXCL13 HEG1 HRAS COL4A6 ITGB6 MISP CD34 VPS13A MUC1 EMCN FLT4 PHOX2B COG7 PTEN SMAD2 SKP1 VEGFD TNFSF13 BMPER TPM2 CXCR4 EPHB3 DESI1 SET AHNAK SLC12A6 NOX5 CALCRL DDX50 OCLN SNAI1 CXCL8 VEGFC ELF3 ERBIN THY1 SLC2A1 MAPK1 EVI2A VASH1 RAC1 RBL1 CLEC2B NUBP1 MMP1 NRXN3 VHL PIK3CD WNT5B FAM174B OAS1 PTGIS DCN MMP13 MTMR14 FGF9 HGF ITGA1 SETD2 CNOT4 CDS1 RBPJ BNC2 ENPEP C3 ADM2 MAF CDH2 SFRP1 VWA1 HDAC3 EDC3 SERPINF1 EPHB4 FASLG PDK1 CC2D1B MYCL TNFRSF12A TFDP1 ANGPTL4 TNXB SH3YL1 SPARC EMILIN1 CDC42 ZC3H12A SRPX2 SLC35A3 FBLN5 PPL

Column: fonc-12-939460.nxml--Gene
Caption: with bone marrow metastases versus patients without bone marrow metastases (adjusted p-value <0.05) ( **Table 1**)  Genes significantly differentially expressed in patients with bone marrow metastases versus patients without bone marrow metastases, commonly identified by FDR and DESeq2 differential expression analysesPanCancer Pathway PanelSOS1FOXO4PanCancer Progression PanelPROK2C3AR1ROCK2ZFYVE16HK3PPP2CB
Genes (8): PPP2CB ROCK2 C3AR1 FOXO4 ZFYVE16 PROK2 SOS1 HK3

Column: DataSheet_4.xlsx-Pathway_1-Unnamed_0
Caption: Click here for additional data file
Genes (736): PPP3CC FGFR3 E2F5 ID2 IL3RA CYLD THBS4 NTHL1 FAS NOTCH3 RAD52 TGFB1 PRKCG PTPN5 FANCE NFATC1 PRKX ITGB8 AXIN1 U2AF1 PPP2CB MUTYH CALML3 MCM5 CREB5 IL20RB CASP12 RPA3 KITLG PDGFC KIT PML FZD10 TNFSF10 JAK2 SMARCA4 TNFAIP3 CSF1R CCR7 ARID1A LAMB3 RASA4 MSH6 CD40 IL1R2 PBX1 FGF10 BMP8A FGF7 MPL DUSP2 AKT1 SHC1 KMT2C AXIN2 H3C10 NUMBL SHC3 SMARCB1 LAMA1 IGFBP3 RUNX1T1 GATA2 DKK1 COL2A1 SOS1 SMAD4 IL7R DDB2 CASP7 CACNA2D4 CNTFR PLA2G2A CCND1 PIK3CD MMP3 IL3 HDAC10 GADD45B FANCC CASZ1 CDC25A IL22RA2 HDAC5 VHL FGF9 SFRP4 SOS2 CALML6 PLCB1 BNIP3 STAT4 DTX1 TNC THBS1 IL13 WNT6 CACNA2D2 PLA2G4A PLA2G4E CBLC EYA1 NUPR1 LIFR BMPR1B BAP1 TLR4 ITGA7 FGF5 TNR CDKN1B ID1 SF3B1 JUN GRIN2A IL2RA IL1B MMP7 CDKN2A DUSP8 AMER1 CCNA1 IL11RA ACVR2A BAX PGF CHD5 DUSP10 PPP2R2B LAMA3 RET ITGB4 GNAS BCL2A1 FEN1 RAD21 NPM1 CDH1 SMC1B LEP KIF1B NOTCH1 CACNA2D1 CEBPE IKBKB NRAS MAP2K6 FLNA BID SKP1 POLD4 NKD1 TCF3 CSF2 NR4A1 DUSP4 ITGA8 MAP3K14 CHUK RIN1 TET2 MNAT1 BDNF FOS E2F1 BAIAP3 KDM6A TNFRSF10B MAP3K12 FZD9 IL1A SPRY2 DAXX HHIP ETV7 GTF2H3 FGF22 FGF23 BMP2 MDC1 TFDP1 MGMT NOS3 CACNG4 JAK1 PIK3CB TP53 WNT3 EGFR MCM4 SETD2 HMGA1 POLR2J TSLP H3-3A BMP7 BIRC7 MPO PBRM1 MAP3K13 FANCA APC CACNA1E RELA HGF IL22RA1 FGF20 PLCG2 TGFBR2 FBXW7 FGF21 HSPB1 SOCS1 CDKN1A TGFB2 SOX17 HES1 H3C2 RASGRF2 ERBB2 CALML5 LRP2 PLAT GSK3B DUSP5 FLNC HMGA2 SPOP UBB RAF1 RASGRF1 LEFTY1 NBN IL23A PLAU MYCN TSHR CHEK2 ARID2 NF2 IL6 CSF3R UBE2T PITX2 HDAC2 FUT8 MAPK10 PAX3 AR LAMB4 INHBA NTRK2 ARNT2 CACNA1D GATA3 MFNG ASXL1 IFNA17 VEGFA PIK3R3 PIM1 ALK TNN RAC3 COL27A1 DDIT4 PLA2G4C MAP3K20 MMP9 FANCG SSX1 SFRP1 IRS1 SMAD9 HDAC6 MAPK1 NFE2L2 CDK6 CASP3 FOSL1 RASGRP1 IL15 LIF FZD3 LIN28B PTTG2 CDC14A FGF14 PPARG RPS6KA5 NSD2 CASP8 BMP6 EPHA2 PIK3CG CREB3L3 PPP3CA COL11A2 IL19 IL2RB MAP2K1 COL5A1 GDF6 POLR2H SIX1 NSD1 ERCC6 MAPK8 PLCB4 PLA2G4F MLLT3 RASGRP2 CREBBP TCF7L1 IFNA7 KLF4 SRSF2 PDGFRA ALKBH3 EFNA3 IL5RA CXXC4 MTOR HES5 HOXA9 FUBP1 PCNA CCNB1 THEM4 WIF1 PPP3CB CDK2 FGF1 IGF1R HSPA6 PROM1 EIF4EBP1 PPP3R2 SHC2 CACNG1 COMP IL13RA2 SFRP2 LMO1 SIN3A RAC2 CDK4 CACNA1C XPA RFC4 XRCC4 RUNX1 NOG FGF6 ATR IL12B ID4 ACVR1C ANGPT1 H2AX FANCF JAG2 CDKN2C RASAL1 RAC1 RXRG CTNNB1 MED12 FGF17 RRAS2 PRKAA2 CEBPA GRIN1 PRKACB PTPN11 NGFR HDAC1 IL1R1 CDKN2B RHOA NFKBIA ZIC2 MAPT VEGFC LIG4 IFNG PRKAR2B GNG7 SFN NFKB1 NTF3 IBSP STK11 MDM2 STAT3 TGFB3 PKMYT1 MAP3K5 NSD3 BMP5 SPP1 MAP3K8 GZMB WNT16 CCNA2 MAP3K1 PRLR PBX3 COL24A1 CASP9 POLE2 FLT3 STAT1 PTEN CXCL8 WT1 HSPA1A PPP2R2C COL4A3 PTCRA GAS1 ITGA2 WNT5B IL7 DUSP6 CACNA1G CAPN2 TBL1XR1 SMC3 CCNO ITGA3 HOXA10 TLX1 OSM SMAD3 CIC CCND3 PRKCA NODAL IL23R DDIT3 POLD1 FLT1 MAPK9 TTK LTBP1 PRKAR2A ITGB7 KRAS FGF12 SGK2 COL6A6 HRAS CREB3L1 IRAK3 GNGT1 CARD11 ALKBH2 ETV1 HDAC11 MEN1 IL6R SMC1A PRKDC ITGB3 MAML2 PIK3R2 COL3A1 BAD SOST TRAF7 LEF1 SOCS3 RAD51 PDGFA VEGFD FOXO4 GPC4 TIAM1 MAPK8IP1 IL20RA GLI1 PRKAR1B MCM7 WNT10B TP73 PHF6 CCNE1 PLCE1 DNMT1 DKK2 EFNA2 PRDM1 FGFR1 FGF4 ENDOG FGF13 LAT CAMK2B DLL3 TSPAN7 DLL1 H3C8 PLD1 MSH2 GHR CDKN1C IL10 CDC25B RAD50 TNFRSF10C EFNA5 SETBP1 HELLS IDH2 FN1 CD14 TH NFKBIZ GNG12 AKT2 TLR2 TNF STMN1 TMPRSS2 IL12A BRCA1 ETS2 CSF3 MAP2K2 SPRY1 SP1 BIRC3 PDGFRB GADD45G BRIP1 UTY NTRK1 MAD2L2 TSC1 CACNB3 SMAD2 PTCH1 IRAK2 GNA11 CCNB3 ZBTB32 FST MET MCM2 GRIA3 NASP CCNE2 FGF19 PLA1A GRIN2B MAPK3 ATM MAPK12 PRMT8 JAK3 PRL IFNA2 WNT7A IGF1 LAMA5 MYC SIRT4 FZD2 FZD7 PIK3R5 FZD8 COL5A2 IL12RB2 KDM5C BARD1 CASP10 IL24 INHBB FGFR4 DLL4 DKK4 TNFRSF10A LAMC3 NGF CHEK1 PPP3R1 IL11 HSPA2 GRB2 ITGA6 MLH1 GATA1 WNT11 EPO PDGFB PLA2G10 RPS6KA6 DNMT3A RPS27A LEPR COL4A6 CCND2 GLI3 TNFRSF10D AMH TCL1B WNT4 FGF18 BCOR HNF1A CDC14B HDAC4 AKT3 PIK3CA POLB PCK1 CACNA2D3 PAX8 PAX5 SUV39H2 FAAP24 CDC6 PAK3 NCOR1 NR4A3 PPP2R1A WNT7B DTX3 CDC7 CDKN2D CD19 FGFR2 PPARGC1A EP300 RELN IKBKG TPO CHAD CACNA1H BMP4 RBX1 PAK5 POLR2D PRKACA IDH1 HPGD FGF16 ZBTB16 ATRX LEFTY2 WNT10A ITGA9 HSP90B1 EPOR MYD88 ARID1B AFDN RNF43 PLA2G3 ACVR1B CUL1 CBL H3-5 CLCF1 MYB SPRY4 ITGB6 CRLF2 SMO CREB3L4 PIK3R1 PLA2G5 WEE1 SHC4 ETV4 RB1 BRCA2 WNT2B COL11A1 FGF11 PRKCB MLF1 CDC25C HHEX COL4A5 KAT2B EFNA1 BAMBI RFC3 NOTCH2 DTX4 SKP2 FANCL KMT2D FANCB SOCS2 WNT5A IL1RAP SYK SOX9 FGF2 BCL2 GADD45A WNT2 MECOM HOXA11 COL4A4 JAG1 ERCC2 NF1 COL1A1 CACNB2 FGF3 FASLG EGF GNG4 STAG2 BCL2L1 PRKACG PHOX2B B2M ABL1 MAPK8IP2 GNAQ PDGFD FGF8 COL1A2 CACNG6 BRAF EZH2 APH1B LFNG MAP2K4 CACNB4 FOXL2

Column: DataSheet_4.xlsx-Progression_1-Unnamed_0
Caption: Click here for additional data file
Genes (746): ADGRB1 NF1 TNFSF10 IL1B PPP2R1A TIMP1 COL1A1 ACVR1 SRGN KRT14 CD34 TPSB2 CEP170 NAP1L3 DLC1 EMP3 ADRA2B GJA5 ANGPTL4 ADAMTS8 ACHE TJP2 LHFPL6 COL6A3 VWA1 DCC MGP ERBB2 CD163 KIF1B NRXN3 AEBP1 SP1 FLT4 MPDZ BCAS1 BNC2 TACSTD2 ITGB1 ADAP1 ENO1 SOX9 ZFYVE9 PRELP HSP90B1 TPSD1 CLDN1 SDC4 MGAT5 PXDN FREM2 PTGS2 WWTR1 PTPN14 ITGA11 ZCCHC24 CDH13 CX3CL1 EGLN3 NF2 GIMAP6 EMILIN3 IL33R MED1 EIF4E2 TGFB2 NPR1 COL6A2 ERMP1 MEOX2 HGF BMPR2 MTDH CXCL11 PRKCZ MAP2K1 EMILIN1 HSD17B12 PIK3CG MUC1 SPP1 ADAMTS12 KLK3 WIPF1 PLXDC1 NRP2 KCNJ8 SULF1 BICC1 TNXB NR4A3 ARAP2 MAPK1 IBSP GSN IL18 CADM1 SORD PTEN CD46 APOH FGFR2 PALM2AKAP2 HUNK GDF5 ROCK2 ROBO4 DDC RHOA NDNF MS4A6A TWIST1 PLCG2 CTNNB1 TCF3 CCDC80 THBS2 SPOCK3 JCAD RAMP2 CDC42 CEACAM6 FUT3 B3GNT3 INHBA FBLN5 VAMP8 S100A14 EPHA2 ENO2 PTK2B FLT1 PTX3 PIK3R6 SMC3 PLS1 ASPN MYCL SEMA3E STAT3 CLDN3 RGCC MMP17 CRISPLD2 TNMD CYP1B1 IGF1 IGFBP4 COL4A6 ACVR1C FN1 NME1 DCN HSPG2 EPN3 EGFL7 NOS2 EGFR SACS CRIP2 MAP2K4 PTPRB HOXB13 SMAD1 CHP1 VCAM1 ERBIN MED23 ENPEP ELOB TSPAN1 ECSCR RBM47 TGFBI CUL1 NDP HMOX1 VEGFD TH ADAM17 ZC3H12A PIK3CA PRSS8 FRAS1 COL4A2 EPCAM BAG2 AGGF1 EP300 VIM ELF3 BMPR1B IL1RN COL3A1 PLAUR ITGB2 ITGA6 NOTCH1 JAM3 MMP13 EREG COL7A1 SKP1 UBA52 PLA2G3 PFKFB1 SYK ADGRB3 COL6A1 MYC DSC2 LEFTY1 CDK14 PPFIBP2 CHRNA3 FBLN1 CIB1 PPP1R16B GATA4 BTG1 CEP295 FXYD6 LAMA3 CDH2 CHD4 HAPLN1 SNRPF WARS1 TGFBR2 VEGFB STAB2 APOE TEK ZEB1 FHL1 ST14 TBXA2R CDH11 SPDEF AGT HRAS DPYSL3 CD36 MT3 CXCR4 HSPB1 CASP8 CRIPTO SERPINF1 IGFBP7 CXCL8 PTTG1 SMAD9 MMP14 SCNN1A ITGAM TOM1L1 VAV2 PIK3R1 DLG1 SSTR2 MMP24 PTK2 CFP NR4A1 GDF6 VHL CCR3 BMPR1A RPS6KB2 SRF TNFSF13 PNPLA6 ARHGDIB PPL RUNX1T1 EPHB4 ADAM9 RAMP1 HKDC1 PLCG1 CNN1 GZMK LTBP4 LAMC2 RBPJ MYH11 SHB PHOX2B GLYR1 PDCL3 ECM2 PYCARD VAV3 IRF6 FGL2 ICAM1 CD44 TAL1 THY1 RORB EIF4EBP1 KRT19 TNS1 RPS6KB1 DLL4 SLC2A1 HIF1A NCAM1 CDC50B ANPEP PRKCG CCL11 CAMP COMP GALNT7 POSTN CSF2RB THBS4 BMP4 ADGRA2 PECAM1 SOD1 CEACAM5 TSHR FASLG VPS13A BAD AKT1 ITGB4 IL15 CLDN4 ID2 SLC37A1 DST CXCL10 CXCL13 NR3C1 ZEB2 P3H2 AAMP CXCL12 SRC CAMK2B NRXN1 LRG1 UTS2 TMC6 PLA2G2D SET RAC2 NUCLEOLIN CCL21 POPDC3 SMURF2 TNFRSF12A TNFSF12 PDGFA LLGL2 F3 WNT5A SERPING1 CTNND1 LY96 PDGFC TBX4 SMURF1 NDRG1 PTK6 HDHD3 SPARCL1 COL18A1 PRR15L SCG2 SPARC THBS1 F11R TMEM100 TNC FERMT2 ADD1 PRKCB RORA CALD1 NRP1 ITGB6 NFAT5 CDKN2A VEGFC SLC12A6 SLPI CCR2 MFAP4 PTPRM RBX1 SH2B3 SETD2 PLXNC1 CAVIN1 CD24 SERPINE1 SERPINA1 PRSS22 CCL5 FREM1 FOXO4 MYO5C FGF2 HIPK2 FGFR1 SPINT1 EPHB3 GRHL2 CTSG DCX GDF15 TWIST2 PPP2CB DPT MMP3 KISS1 COL1A2 RPS27A LIFR FSTL1 CHRNA7 TYMP PTPRC EVPL CLEC2B CALCRL SLIT2 PKNOX1 LAMA4 EDN1 SPINK5 TNN PPP3R1 MAP3K7 APOD NFATC2 ADAM28 CSPG4 TF ADAM15 ACTG2 LAMA1 TMPRSS4 BGN CYBB SRPK2 SMAD4 LAD1 DENR TIMP2 HPSE SAMSN1 FOXC2 EPHA1 PKM CCBE1 ITGA7 PKN1 RTN4 MRC1 CAMK2A SNAI1 AMH ATP5IF1 CD2AP ANG PDCD10 OVOL2 ANGPT1 AREG HOXA7 PITX2 DESI1 LDHA FGFR4 PTGDS CXCR2 AQP1 RELN ALOX5 EMCN PGK1 GIMAP4 ITGA3 TFDP1 TLR4 SH2D3A ACVRL1 CMA1 RNH1 HLA-DPB1 RB1 SFRP2 SERPINH1 PLXND1 HEG1 FAM174B PRF1 ADGRG1 ENPP2 PROM1 CST7 NOX5 ANGPTL2 SMOC1 SMAD2 MMP2 CAMK2D CEACAM1 SRPX2 MMP9 AKT2 PDK1 PLA2G2A AKT3 MS4A4A TJP3 ITGB7 JAM2 ABI3BP FGF9 C1S ALB ITGA5 KRT7 PIK3CD SLC35A3 CCL8 IFNG NOS3 NODAL ETV4 CCL7 MTOR OCLN AHNAK PTGIS TCF4 EGF ID1 LAMA5 FGF18 ARHGAP32 KRT1 DDR2 CGN ECM1 SOX17 SPHK2 FGFR3 FST IL6 HIPK1 NFKB1 CLIC4 ADAM8 MET FBN1 MMRN2 CLU ILK TP53 RBL1 DAG1 SLC44A4 OGN CREBBP TNF SYNE1 GREM1 PLA2G10 ZFPM2 VEZF1 INHBE CTSH TPM2 ITGA2 S100A7 PMP22 PDGFRB NID2 CHAD MMP10 OAS1 BRMS1 TNFRSF1A PEBP4 IL11 ROCK1 GTF2I CDKN1A CD82 CTSK FBP1 SV2B EPS8L1 MAPK3 HOXB3 ENO3 FAP AKAP12 KRIT1 NRCAM BMP7 ISL1 RRAS CHI3L1 RAC1 KRAS PROK2 OLFML2B JAG1 SERINC5 ITGB1BP1 MTA1 EIF2AK3 CTSL HOXA5 CYB561 ITM2A ITGB3 COL5A2 GPX1 SH3YL1 FBN2 ELK3 ISLR MISP COL5A1 RAB25 VASH1 GPI EVI2A QKI ADAMTS1 MAP2K2 MTBP ITGA1 RAF1 AGRN HK2 PLAU AP1M2 MAF CLDN7 C3 KDM1A IL13RA2 SELE TFPI2 CHP2 PCOLCE STAT1 WNT5B VWA2 TCF20 SMAD5 FMOD PIK3R2 ERBB3 PDPN VIT EPAS1 BMP5 MYLK HAS1 RBL2 CDH1 TIMP4 NAA15 BMPER ESRP1 MMP1 DICER1 ANGPT2 ITGA8 STAB1 CAV1 CXADR ADM2 PFKFB4 NME4 ALDOA LAMC1 CKMT1A P3H1 COL4A1 EPHB1 EGLN2 JUN SOX2 PIK3R5 FLI1 MYO1D ITGB8 MCAM CHD5 ZFYVE16 LAMB3 IL10RA HK3 ELOC LUM TIE1 HDAC5 ITGA9 PLEKHO1 AGR2 VEGFA KDR S1PR1 CBLC CXCR3 VCAN GAP43 SIRT1 SFRP1 APC TMPRSS2 TMPRSS6 LOXL2 C3AR1 LOX TGFB1 MMP12 IL1A DENND5A NTRK1 SNAI3 CDS1 MAPKAPK3 TXNIP TBX1 CLEC3B VSIG4 CHRDL1 LGALS1 CXCL17 RUNX1 ID4 SMAD3
